Source: Rummagene, which extracts columns of genes from supplementary tables. Genes are given as human symbols even where the study used another organism, and not in the table's order.

Genes (2034): AAMDC, AAR2, AATF, ABAT, ABCA10, ABCA5, ABCC9, ABCG2, ABHD12, ABHD15, ABHD16B, ABHD2, ABI3, ABL2, ABRACL, ACAP3, ACBD7, ACLY, ACOX2, ACSS1, ACSS2, ACTL6A, ACTN3, ACTR5, ACVR2B, ACVRL1, ADAM11, ADAM15, ADAMTS1, ADAMTS12, ADAMTS4, ADAMTS8, ADAR, ADAT1, ADCY10, ADGB, ADGRE3, ADGRE5, ADGRG1, ADGRG3, ADGRG5, ADIG, ADORA1, ADPRH, ADPRS, ADRA1D, AFG3L2, AFP, AGAP2, AGXT2, AHCYL1, AIDA, AIP, AK5, AKAP4, ALB, ALDH3A1, ALDH5A1, ALDH9A1, AMBN, AMDHD1, AMFR, AMHR2, AMN1, AMOTL2, AMPD1, ANKRD13B, ANKRD13C, ANKRD13D, ANKRD16, ANKRD29, ANKRD35, ANKRD40, ANKRD65, ANKUB1, ANO2, ANP32E, AP1M2, AP2B1, AP2M1, AP2S1, AP4B1, AP5S1, APCDD1, APEH, APEX2, APLP1, APLP2, APMAP, APOA2, APOBEC4, AQP10, AQP2, AQP4, AQP5, AQP6, ARF4, ARFGAP3, ARHGAP17, ARHGAP23, ARHGAP31, ARHGAP35, ARHGDIA, ARHGEF15, ARHGEF2, ARHGEF3, ARL13A, ARL15, ARL16, ARL2, ARL2BP, ARL5C, ARL6IP5, ARL8B, ARMC7, ARMC8, ARNT, ARPC5, ARSA, ASB18, ASB8, ASPA, ASPHD1, ASXL1, ATF1, ATF4, ATG101, ATG3, ATP10D, ATP13A4, ATP1B2, ATP1B3, ATP2A3, ATP5F1A, ATP5MC1, ATP6V0B, ATP6V1A, ATP8B2, ATPAF2, ATRIP, ATXN1L, ATXN7, AURKA, AURKAIP1, AVPR1A, AXDND1, AXIN1, B4GALNT3, B4GALT5, B4GAT1, B9D1, BACH2, BAD, BAIAP2L1, BAIAP2L2, BANF1, BANP, BATF2, BBS2, BCAM, BCAN, BCAS4, BCL2L13, BCL3, BCL7B, BDH2, BECN2, BEST2, BET1L, BICD1, BICDL2, BID, BIN2, BIRC5, BLTP3B, BLVRB, BMPR1B, BNIP1, BOC, BOK, BPIFA1, BPIFB2, BPIFB3, BPIFB6, BPNT1, BRCA1, BRIP1, BRIX1, BRMS1, BROX, BRPF1, BSN, BTBD17, C1QL1, C1QL4, C1QTNF1, C5AR2, C6, C7, C8B, CA14, CA5A, CA7, CABLES2, CABP5, CACNB3, CACNG1, CACNG2, CADM4, CALCOCO2, CALR, CAMKK1, CAND1, CANT1, CAP1, CAPRIN2, CASKIN1, CASP8AP2, CATSPER1, CATSPERG, CAV3, CBLC, CBX2, CCDC116, CCDC134, CCDC137, CCDC149, CCDC15, CCDC159, CCDC170, CCDC18, CCDC183, CCDC190, CCDC191, CCDC27, CCDC38, CCDC40, CCDC47, CCDC51, CCDC68, CCDC7, CCDC77, CCDC78, CCDC88B, CCK, CCL22, CCL24, CCL28, CCL5, CCM2L, CCN2, CCN6, CCNA2, CCNB3, CCND2, CCNI, CCNK, CCNL2, CCNO, CCR10, CCR6, CCR7, CCR9, CCRL2, CCT3, CD101, CD19, CD22, CD247, CD27, CD4, CD5, CD6, CD80, CD84, CD86, CDC16, CDC25B, CDC27, CDC40, CDC6, CDCA3, CDH16, CDH26, CDK2, CDK2AP2, CDK5R1, CDK5RAP3, CDKN2D, CDR2L, CDYL2, CEACAM16, CEACAM19, CELA1, CELF3, CELSR2, CELSR3, CENPB, CENPI, CENPK, CENPL, CEP350, CEP70, CEP76, CES2, CES3, CES4A, CFAP20, CFAP44, CFAP52, CFI, CFL1, CGGBP1, CHAF1B, CHCHD2, CHD2, CHDH, CHEK1, CHGA, CHMP2A, CHMP6, CHP2, CHRNA3, CHRNA5, CHRNB2, CHRNB4, CHST2, CHST4, CHST8, CHTF18, CIAO2B, CIB2, CIDEA, CIDEC, CIMAP1C, CISD3, CITED4, CKM, CKS1B, CLASRP, CLCA1, CLCA2, CLDN1, CLDN11, CLDN15, CLDN16, CLDN18, CLDN19, CLDN3, CLDN6, CLEC14A, CLEC1A, CLEC3A, CLEC3B, CLEC7A, CLEC9A, CLIP3, CLK2, CLMN, CLOCK, CLSTN3, CMC2, CMTM6, CMTM7, CMTM8, CMTR2, CNDP1, CNFN, CNGA1, CNIH4, CNN1, CNOT6L, CNP, CNPY4, CNTNAP1, CNTROB, COASY, COCH, COG7, COIL, COL2A1, COL6A2, COL8A2, COL9A2, COMMD2, COPS7A, COQ7, COQ8A, COQ8B, COQ9, COTL1, CPA3, CPB1, CPNE2, CPNE9, CPT1A, CRABP2, CRACR2A, CRB1, CREBBP, CREBL2, CRLS1, CRTAP, CRTC3, CRYGS, CRYZ, CRYZL1, CSDC2, CSE1L, CSF3, CSNK1D, CSNK2A2, CSPG4, CSPG5, CSRNP2, CSRP2, CSRP3, CST6, CST7, CSTL1, CTPS1, CTSF, CTSK, CTSS, CTSW, CTSZ, CTTN, CTTNBP2NL, CUEDC1, CUL4B, CX3CL1, CXCL10, CXCL11, CXXC1, DAGLB, DAZAP2, DBF4B, DCBLD1, DCK, DCLK3, DCLRE1B, DCST1, DCUN1D4, DDIAS, DDO, DDR2, DDRGK1, DDX20, DDX23, DDX4, DDX52, DECR2, DEDD2, DENND2D, DGKA, DGKG, DHDH, DHRS11, DHRS7C, DHX33, DHX34, DHX36, DHX40, DHX58, DIO1, DIP2A, DISP1, DLEC1, DLX3, DMC1, DMKN, DMRTA2, DNAAF1, DNAJC21, DNAJC28, DNAJC7, DNAL4, DNASE2, DOC2B, DOP1A, DPEP1, DPEP3, DPH2, DPH3, DRC11, DRC7, DRD5, DRG2, DRP2, DSG1, DSG4, DSN1, DSPP, DSTYK, DUS1L, DUS2, DUSP12, DUSP14, DUSP9, DVL3, DYNLRB1, DYNLT1, DYNLT2, DYRK3, DYRK4, DZIP1L, E2F4, E4F1, EARS2, EBF4, ECT2L, EDN2, EED, EFEMP2, EFHB, EFHD2, EHBP1L1, EIF1AD, EIF1B, EIF3D, EIF6, ELAVL3, ELFN2, ELK4, ELOF1, ELOVL1, ELOVL4, ELOVL7, ELP2, ELSPBP1, EMP2, EMP3, ENAM, ENDOU, ENDOV, ENGASE, ENPP1, ENPP3, ENTREP3, EOGT, EPHX1, EPM2AIP1, EPN3, EPOR, EPRS1, ERBB2, ERC1, ESPNL, ESR1, ESYT3, ETFRF1, ETNK2, ETV4, EVC, EXD3, EXO1, EXOC7, EXOG, EXOSC10, EXOSC7, EZH1, FA2H, FAAP24, FADS6, FAF1, FAIM, FAM114A1, FAM162A, FAM177A1, FAM177B, FAM184A, FAM186B, FAM20B, FAM217B, FAM229B, FAM234B, FAM50A, FAN1, FANCM, FARSA, FBF1, FBLN5, FBXL18, FBXO24, FBXO25, FBXO39, FBXW11, FCHO2, FCRL6, FCRLB, FCSK, FDXR, FECH, FEN1, FES, FETUB, FGD4, FGF11, FGF23, FH, FHAD1, FHL3, FHL5, FHOD1, FILIP1, FIS1, FITM2, FKBP4, FLAD1, FMO1, FMO4, FMO5, FN3K, FNDC11, FNDC7, FNDC8, FOXJ3, FOXN1, FOXRED1, FOXRED2, FRMD7, FRRS1, FSCN2, FTCD, FUCA2, FUT1, FXR2, FXYD7, G0S2, G3BP2, G6PC3, GAA, GABPB2, GABRP, GAD2, GADD45A, GADD45GIP1, GAL, GAL3ST3, GALNS, GALNT6, GALR2, GALR3, GAR1, GAS2, GAS2L3, GDAP1L1, GDI1, GEMIN2, GEMIN7, GGA1, GGA2, GGA3, GGNBP2, GGT6, GHR, GHSR, GID4, GID8, GINM1, GIT1, GJA10, GLI1, GLIPR1L1, GLIS1, GLMP, GLP2R, GLYR1, GMEB2, GMFG, GMNC, GNAI2, GNAO1, GNAT1, GNB3, GNB4, GNG13, GNG5, GNGT2, GOLGA4, GOLGB1, GOLPH3, GOLT1B, GOSR1, GPA33, GPC2, GPHA2, GPR137, GPR142, GPR158, GPR162, GPR179, GPR19, GPR84, GPR87, GPRC5A, GPS1, GRAMD1A, GRB7, GRID2IP, GRIN2C, GRIP2, GRM1, GRM2, GRSF1, GSG1, GSG1L2, GSK3A, GSS, GTF2B, GTF3C1, GTPBP1, GTSF1, GUCA2A, GXYLT1, GYG1, HACD1, HAL, HAMP, HAPLN3, HCK, HCLS1, HCST, HDAC10, HDAC7, HDDC3, HDGF, HECA, HENMT1, HEPHL1, HESX1, HGD, HGS, HHATL, HHLA2, HID1, HIKESHI, HIPK1, HIPK4, HLCS, HLTF, HM13, HMG20A, HMGCS1, HMGXB4, HMOX1, HMOX2, HNRNPA1, HNRNPL, HOMER2, HOOK2, HOXB1, HOXC8, HPCAL4, HPDL, HPGDS, HPSE, HRC, HRG, HRH3, HSD11B1, HSD11B2, HSD17B1, HSD17B14, HSD17B7, HSD3B7, HSDL1, HSF5, HSPB1, HSPB3, HSPB9, HSPBAP1, HSPBP1, HTRA3, HYAL1, HYKK, HYPK, IAPP, IFFO1, IFI44, IFNGR1, IFT122, IFT20, IFT22, IFT25, IFT27, IFT52, IFT57, IGFALS, IGFBP6, IGSF22, IGSF5, IKZF3, IL10, IL12RB2, IL15RA, IL16, IL17RB, IL17RC, IL17RD, IL17RE, IL19, IL1RAP, IL20, IL20RA, IL21R, IL22RA2, IL2RA, IL31RA, IL4I1, IL4R, IL5RA, IL6R, IL6ST, IL7R, ILDR2, ILF3, IMPA2, INHBC, INHBE, INKA2, INPP5B, INSL5, INSRR, INTS3, INTS4, INTS5, IP6K2, IQGAP3, IRF7, ISLR, ISLR2, ISM1, ITFG2, ITGA10, ITGA3, ITGA5, ITGAM, ITGB1, ITGB2, ITGB4, ITGB7, ITIH1, ITIH2, ITPA, ITPRIPL2, JAGN1, JAM2, JCHAIN, JOSD1, JPH2, JTB, JUNB, KANK2, KANSL1, KAT2A, KATNA1, KATNB1, KBTBD12, KCNC4, KCND3, KCNH8, KCNJ10, KCNJ16, KCNJ9, KCNK15, KCNK6, KCNK7, KCNN4, KCTD11, KCTD13, KCTD14, KCTD15, KCTD17, KDELR2, KDM5A, KGD4, KIAA0513, KIAA1614, KIF18B, KIF19, KIF3B, KIF5A, KIF7, KIF9, KIFC3, KLF1, KLHL10, KLHL11, KLHL17, KLHL2, KLHL21, KLHL24, KLHL36, KLHL40, KLHL5, KLK13, KLK4, KLK5, KLK6, KLK7, KNCN, KPNA5, KPNB1, KPTN, KRT12, KRT20, KRT25, KRT26, KRT35, KRT4, KRTCAP2, LAMA3, LAMC1, LAMC2, LAMP5, LAMTOR3, LAT, LAT2, LATS1, LDHD, LDLRAD1, LEMD3, LENEP, LGALS2, LGI2, LHX1, LIMD1, LIN9, LINGO1, LIPH, LIX1L, LLGL2, LMAN1, LMCD1, LMF1, LMOD3, LMTK3, LPAR3, LRIG2, LRRC2, LRRC3, LRRC31, LRRC42, LRRC66, LRRC71, LRRFIP1, LRRIQ4, LRRN4, LSG1, LSM10, LSM12, LSS, LTBP4, LTBR, LTF, LTN1, LUM, LURAP1, LYRM2, LYZL4, LZTFL1, MAEL, MAFF, MAFG, MAG, MAJIN, MAN2A2, MAN2C1, MANBA, MANBAL, MANF, MAP1LC3A, MAP1LC3B, MAP1LC3C, MAP2K6, MAP3K11, MAP3K13, MAP3K5, MAP7D1, MAPKAPK2, MAPT, MARK4, MAS1, MAST1, MB21D2, MBTPS1, MC5R, MCCC2, MCF2, MCIDAS, MCL1, MCM3AP, MCM5, MCM8, MCOLN1, MCTS1, MDN1, MEAF6, MED1, MED21, MED23, MED25, MED8, MEIS3, MELTF, MEPE, METRNL, METTL24, METTL26, MFAP1, MFGE8, MFN2, MFNG, MFSD2A, MGST1, MIA3, MICAL1, MICAL3, MIEN1, MIIP, MILR1, MIMS2, MIP, MIPOL1, MIS18BP1, MIX23, MKNK1, MKRN2, MKRN2OS, MLH1, MLKL, MLXIPL, MMP15, MMP24, MMP9, MOB1B, MON1A, MORC4, MORF4L2, MOSPD3, MPC2, MPHOSPH10, MPPED1, MPZ, MPZL1, MRAP, MRAS, MRC1, MRC2, MRGBP, MRM1, MROH2B, MRPL1, MRPL11, MRPL20, MRPL21, MRPL24, MRPL28, MRPL47, MRPS14, MRPS15, MRPS21, MRPS27, MSANTD2, MSL2, MSMO1, MST1, MT4, MTCL2, MTFR2, MTG2, MTMR10, MTRF1L, MUC1, MUS81, MX1, MX2, MXRA8, MYADML2, MYBL2, MYBPHL, MYCBPAP, MYCL, MYF5, MYH11, MYH15, MYL11, MYLK2, MYO15A, MYO15B, MYO3A, MYOG, NAA11, NAA50, NAB2, NACC1, NAE1, NAPA, NAPG, NAT9, NATD1, NCDN, NCEH1, NCKAP1L, NCKIPSD, NDC1, NDC80, NDNF, NDRG3, NDRG4, NDUFA12, NDUFB4, NDUFB5, NDUFS8, NECTIN2, NECTIN4, NEK8, NELL2, NEMP1, NENF, NES, NEURL2, NFATC2IP, NFKB1, NFKBIB, NFKBID, NFRKB, NHERF1, NIM1K, NIPAL1, NIT2, NKTR, NKX2-5, NLE1, NLN, NLRC3, NMB, NMD3, NME9, NMRAL1, NOB1, NOL11, NOL3, NOL9, NPAS1, NPAS4, NPBWR2, NPHS2, NPR1, NPTX2, NQO1, NR1H4, NR2C1, NR2E1, NRROS, NSMCE1, NSUN7, NT5C1A, NT5C3B, NTRK1, NTSR1, NUBP2, NUCKS1, NUDT16, NUDT16L1, NUDT21, NUMBL, NUP88, NXF1, NXN, NXPE3, NXPH3, NXPH4, NYAP1, ODAD1, ODAD3, ODAD4, ODF4, OGFOD1, OLAH, OLFML3, OLIG3, OLR1, ONECUT2, ORAI2, ORAI3, ORC1, ORC3, OS9, OSBPL11, OSBPL2, OSBPL7, OSCP1, OSER1, OSTM1, OSTN, OTOP1, OTOP2, OTOP3, OTUD7B, OTULINL, OVOL2, OXLD1, OXNAD1, OXTR, P2RX1, P2RY13, P2RY14, P3H2, P3H3, P4HB, PABPN1L, PACC1, PACS1, PACSIN2, PALMD, PANK4, PARD6A, PARK7, PARP11, PARP14, PARS2, PARVB, PARVG, PCED1A, PCGF2, PCIF1, PCK1, PCNX3, PCOLCE, PCP4, PCP4L1, PCSK6, PDE1B, PDE4A, PDE6G, PDE6H, PDIA2, PDILT, PDK2, PDLIM5, PDP2, PDRG1, PDSS2, PDXP, PEAK1, PEAR1, PELI3, PEPD, PET100, PEX11A, PEX14, PEX7, PFKFB4, PFKM, PGM2, PGM3, PHF13, PHF23, PHIP, PHLDB3, PHOSPHO1, PHRF1, PI4KB, PICALM, PIGM, PIGR, PIGS, PIP4K2B, PIP4K2C, PIP5K1A, PITPNM1, PKD2, PKIG, PLA1A, PLA2G12A, PLA2G4A, PLA2G6, PLCD1, PLCH2, PLCXD2, PLCXD3, PLCZ1, PLD1, PLEKHA4, PLEKHG4, PLEKHG5, PLEKHO1, PLIN1, PLLP, PLOD1, PLP1, PLPPR2, PLXDC1, PLXNB1, PM20D1, PMEL, PML, PMM1, PMM2, PNLDC1, PNPLA6, PNPO, POFUT1, POGLUT1, POGZ, POLDIP2, POLG2, POLR2G, POLR2H, POLR3B, POLR3F, POMGNT1, POU2F1, POU2F2, POU6F1, PPFIA4, PPIL4, PPL, PPM1N, PPP1R15A, PPP1R16B, PPP1R27, PPP1R37, PPP1R3D, PPP2R5B, PPP4C, PPP4R1, PPP6R3, PPWD1, PRC1, PRCC, PRDM10, PRDM15, PRDX2, PRDX6, PRKAR2A, PRKCB, PRKCSH, PRLR, PRMT3, PRMT8, PRNP, PROCA1, PRPF19, PRPF3, PRPF31, PRPF38A, PRPF38B, PRPSAP1, PRPSAP2, PRR15L, PRSS23, PRX, PSEN2, PSMA4, PSMA5, PSMB3, PSMB4, PSMC5, PSMD3, PSMD6, PSME3, PSME3IP1, PSMF1, PSRC1, PSTPIP1, PTGIS, PTGS2, PTH1R, PTPRO, PUF60, PVALB, PYCR1, PYGB, PYGM, PYM1, QRICH2, QTGAL, QTRT1, QTRT2, R3HDML, RAB11FIP3, RAB17, RAB29, RAB31, RAB32, RAB3D, RAB40C, RAB5B, RAB5C, RABEP1, RABL3, RACGAP1, RAD1, RAD17, RAD18, RAD23A, RAF1, RALBP1, RANBP10, RANBP17, RAPGEF3, RAPGEFL1, RARG, RASD1, RASD2, RASGRP2, RASGRP4, RASSF9, RBBP8NL, RBBP9, RBCK1, RBM15, RBM15B, RBM39, RBM42, RBM47, RBP1, RBPJL, RCCD1, RCN2, RCVRN, RD3, RELA, RELB, REPS1, RERG, RESF1, RFC2, RFX5, RGL3, RGS1, RGS13, RGS16, RGS21, RHBDF1, RHNO1, RHPN2, RIIAD1, RIMKLA, RINL, RLBP1, RNASEH2A, RNASEL, RND1, RNF125, RNF138, RNF40, RNF41, RNF43, RNMT, ROBO3, ROGDI, ROPN1L, RPA1, RPAP3, RPF1, RPGRIP1L, RPL3L, RPP38, RPRD1B, RPS19BP1, RPS6KC1, RPUSD4, RRAD, RRH, RRP15, RSAD1, RSPH1, RSPO4, RSPRY1, RTBDN, RTCA, RTN2, RTN4RL1, RTP2, RTP3, RUFY3, RUNDC3A, RXFP3, RXYLT1, RYK, RYR1, S100A3, S100A4, S100A5, SACM1L, SAG, SAMD14, SAMD3, SAMD4B, SAMD7, SAMM50, SARM1, SARNP, SART1, SAXO6, SCAF1, SCAMP3, SCAPER, SCFD1, SCML4, SCN1B, SCNM1, SCNN1B, SCNN1D, SCUBE1, SDAD1, SDF2, SEBOX, SEC11A, SEC13, SEC14L5, SEC22A, SEC22C, SEC23A, SEC24D, SEC63, SELE, SELENBP1, SELL, SELP, SEMA3F, SEMA3G, SEMA6C, SENP1, SEPTIN1, SERAC1, SERBP1, SERINC3, SERPINC1, SERPINF1, SERPINF2, SERTAD1, SERTAD3, SETD1A, SETD5, SETD6, SEZ6, SF3A3, SF3B2, SGCB, SGSM3, SGTB, SH2B1, SH2D2A, SH2D7, SH3BGRL2, SH3BP1, SHANK3, SHCBP1L, SHISA3, SHISA5, SHISA7, SHKBP1, SIGLEC1, SIGLEC15, SIKE1, SIN3A, SINHCAF, SIPA1, SIRAL2, SIRT2, SIRT7, SKIL, SLAMF6, SLC12A5, SLC12A9, SLC13A3, SLC14A1, SLC15A3, SLC16A3, SLC16A8, SLC17A7, SLC22A16, SLC25A21, SLC25A36, SLC25A39, SLC26A9, SLC28A1, SLC29A2, SLC2A12, SLC30A10, SLC32A1, SLC35A5, SLC35D3, SLC36A4, SLC37A2, SLC38A1, SLC38A12, SLC38A3, SLC39A6, SLC39A8, SLC41A1, SLC44A2, SLC45A2, SLC45A3, SLC48A1, SLC49A4, SLC4A1, SLC4A4, SLC5A11, SLC61A1, SLC6A20, SLC6A6, SLC7A6OS, SLC8A2, SLC9A5, SLC9A8, SLC9C2, SLCO2A1, SLFNL1, SMAGP, SMC1B, SMCHD1, SMG8, SMIM12, SMIM14, SMIM5, SMTNL2, SMURF1, SMYD4, SNAI3, SNAP25, SNIP1, SNPH, SNRNP25, SNRNP70, SNRPB, SNX14, SNX15, SOAT1, SOBP, SOCS2, SOCS7, SORT1, SOX8, SPA17, SPARCL1, SPATA2, SPATA45, SPATC1L, SPC24, SPDYC, SPEF2, SPHK1, SPIC, SPICE1, SPINK8, SPIRE2, SPNS1, SPO11, SPP1, SPRED3, SPRYD3, SPTBN4, SPTSSB, SPTY2D1, SPX, SRC, SRD5A3, SRGAP3, SRM, SRMS, SRP68, SRRM3, SRSF1, SRSF11, SS18L1, SS18L2, SSR3, SSUH2, SSX2IP, ST14, ST3GAL4, ST8SIA6, STAG3, STAM, STAP1, STARD5, STK35, STK38L, STOML1, STRA6, STRIP1, STX11, STX1B, STX4, STX5, STYK1, SULT2B1, SUN2, SUOX, SUPT6H, SUSD5, SWSAP1, SWT1, SYCP2, SYNGR2, SYNGR4, SYNJ2, SYNPO2, SYNRG, SYPL2, SYT6, TAB2, TADA1, TADA2B, TADA3, TAF13, TAF1A, TAFA4, TAL1, TAOK2, TARBP2, TAS1R1, TASP1, TATDN3, TBC1D17, TBC1D19, TBC1D2B, TBCB, TBKBP1, TBL2, TBL3, TBPL1, TBX21, TBX4, TBX6, TC2N, TCP11L2, TEF, TEFM, TEKT1, TEKT3, TEKT5, TERB1, TESMIN, TESPA1, TEX264, TEX35, TFAP2E, TFCP2, TFF1, TFF2, TFF3, TFR2, TGFB1I1, TGFBR3, TGM3, TGM5, TGM6, THAP2, THAP8, THAP9, THEM6, THPO, THUMPD1, THUMPD3, TICRR, TIGAR, TIMM21, TIMMDC1, TIPRL, TKT, TLR10, TLR5, TM2D1, TM2D3, TM4SF1, TM4SF4, TM4SF5, TM7SF3, TMC5, TMC6, TMC7, TMC8, TMCC2, TMCO1, TMCO2, TMED3, TMEM101, TMEM106C, TMEM109, TMEM11, TMEM117, TMEM128, TMEM130, TMEM132A, TMEM143, TMEM151A, TMEM156, TMEM160, TMEM165, TMEM171, TMEM186, TMEM205, TMEM207, TMEM216, TMEM218, TMEM219, TMEM223, TMEM236, TMEM255A, TMEM258, TMEM263, TMEM278, TMEM35A, TMEM39A, TMEM41A, TMEM51, TMEM52B, TMEM79, TMEM86A, TMEM95, TMEM97, TMF1, TMOD4, TMPRSS3, TMTC3, TNFAIP1, TNFRSF12A, TNFRSF18, TNFRSF8, TNFRSF9, TNFSF10, TNIP3, TNNC1, TNNC2, TNRC6A, TNS2, TOB2, TOM1, TOMM34, TOMM40, TOP3A, TOR3A, TP53, TP53BP2, TP53I13, TP53RK, TP73, TPD52L1, TPD52L2, TPGS2, TPPP3, TPX2, TRAF4, TRAF5, TRAIP, TRANK1, TRAPPC1, TRAPPC13, TRAPPC2L, TRAPPC3, TRAPPC6B, TREX1, TRIB3, TRIM23, TRIM42, TRIM46, TRIP11, TRIP6, TRMT1, TRMT11, TRMT1L, TRMT2B, TRMT6, TRNT1, TRPC1, TRPM8, TRPV3, TRRAP, TSACC, TSEN2, TSGA10IP, TSLIG3C, TSNAXIP1, TSPAN11, TSPAN16, TSPAN19, TSPAN3, TSPO, TTC19, TTC23L, TTC3, TTC33, TTC39A, TTC39C, TTF2, TTI1, TTK, TTLL12, TTR, TUBAL3, TUBB6, TUBE1, TUFM, TULP3, TWF1, TWSG1, TXK, TXLNB, TXNDC17, TXNDC2, TYROBP, UBA3, UBA5, UBA6, UBALD2, UBASH3A, UBB, UBE2O, UBN1, UBTF, UCK2, UGDH, ULK2, UMOD, UNC119, UNC45A, UNC5C, UPF3A, URI1, UROD, USB1, USF2, USH1G, USH2A, USP1, USP13, USP33, USP42, USP43, USP5, UTP3, UTP4, UTS2, VAMP4, VAPA, VAPB, VAT1L, VDR, VEZF1, VIPR1, VMA12, VMO1, VOPP1, VPS16, VPS26C, VPS45, VPS51, VPS72, VSTM2L, VTN, WBP2NL, WDR20, WDR3, WDR47, WDR59, WDR5B, WDR62, WDR64, WDR70, WDR73, WDR76, WFDC1, WFDC10B, WFIKKN1, WIPF2, WNT2B, WRAP53, WSCD1, WWTR1, XAF1, XKR7, XYLB, XYLT2, YBX1, YDJC, YEATS2, YIF1A, YIPF1, YPEL3, YWHAE, YWHAG, ZACN, ZBBX, ZBP1, ZBTB2, ZBTB41, ZBTB44, ZBTB47, ZBTB48, ZC3H12A, ZC3H12D, ZC3H4, ZC3H7B, ZCCHC14, ZDHHC1, ZDHHC3, ZDHHC7, ZFP36, ZFP90, ZMPSTE24, ZMYND12, ZNF19, ZNF296, ZNF3, ZNF319, ZNF326, ZNF335, ZNF341, ZNF385A, ZNF407, ZNF461, ZNF526, ZNF536, ZNF583, ZNF597, ZNF629, ZNF652, ZNF668, ZNF830, ZNF831, ZNHIT1, ZNHIT6, ZNRF1, ZSWIM5, ZSWIM7, ZUP1, ZZZ3
Column: 12711_2018_391_MOESM3_ESM.xlsx-Table_S13-Unnamed_1

Paper: PMC5926538 (part 2 of 5)
